Gene lists read by software from the paper's tables and supplementary files (Rummagene). Names were converted to human gene symbols, whatever the organism studied; row order is not kept.

Genes (9): ARID1A, ATM, BRCA1, BRCA2, CHEK2, DIS3, KDM1A, TP53, USP45
Column: 13045_2025_Article_1776.nxml-Table_2-GENE; 13045_2025_1776_MOESM1_ESM.docx-2-GENE; 13045_2025_1776_MOESM2_ESM.docx-2-GENE

Paper: PMC12810017
